Paper: PMC4957548
Source: Rummagene, which extracts columns of genes from supplementary tables. Genes are given as human symbols even where the study used another organism, and not in the table's order.

Column: v1.xml-Table_1-Gene
Genes (8): VEGFA MYC ACTC1 PDGFA GATA4 FLT1 SLIT3 MEF2C
